Source: Rummagene, which extracts columns of genes from supplementary tables. Genes are given as human symbols even where the study used another organism, and not in the table's order.

Genes (10): BIRC5, CCNA2, CCNB1, CDK1, CHEK1, KIF23, OIP5, PPP2R1A, RACGAP1, RAD51
Column: ott-13-12341.nxml--Gene_Symbol
Caption: HCC through immunohistochemistry (Figure 7A–J). The patient data of the IHC are listed in **Table 4**  Clinical Information of IHC in the Human Protein Atlas DatabaseCDK1CCNA2CCNB1KIF23BIRC5OIP5RAD51RACGAP1PPP2R1ACHEK1

Paper: PMC7719347
